Source: Rummagene, which extracts columns of genes from supplementary tables. Genes are given as human symbols even where the study used another organism, and not in the table's order.

Genes (11): GAPDH, CPLX2, THBS4, KCNH6, DPEP1, ST18, SCGB1A1, RGS7, SH3GL2, FGF14, EPHA5
Column: bsr-40-bsr20191985.nxml--Primers

Paper: PMC7048673
